Paper: PMC8812018
Source: Rummagene, which extracts columns of genes from supplementary tables. Genes are given as human symbols even where the study used another organism, and not in the table's order.

Column: 12935_2022_2478_MOESM3_ESM.docx-0-Gene
Caption: were applied to LC–MS/MS analysis, and the output is shown in the Additional file **3**  Additional file 3: Table S1. The proteins selected by LC-MS/MS
Genes (13): CCT5 GC HADHA HSPA9 PURA SNRNP200 SNRPD2 SPTBN1 THRAP3 TUBA1B TUBB VTN YBX3

Column: 12935_2022_2478_MOESM3_ESM.docx-0-Gene_1
Caption: were applied to LC–MS/MS analysis, and the output is shown in the Additional file **3**  Additional file 3: Table S1. The proteins selected by LC-MS/MS
Genes (13): ALB AMBP MTDH PDIA3 PGAM5 PHB2 PPM1B PRMT5 RALY RBM10 RSL1D1 SERPINB3 SRFBP1

Column: 12935_2022_2478_MOESM3_ESM.docx-0-Gene_2
Caption: were applied to LC–MS/MS analysis, and the output is shown in the Additional file **3**  Additional file 3: Table S1. The proteins selected by LC-MS/MS
Genes (12): DDX10 H2BC1 H4C1 ITIH1 ITIH2 ITIH4 LARP1 LDHB NUCLEOLIN PABPC1 PHB1 WDR77

Column: 12935_2022_2478_MOESM3_ESM.docx-0-Gene_3
Caption: were applied to LC–MS/MS analysis, and the output is shown in the Additional file **3**  Additional file 3: Table S1. The proteins selected by LC-MS/MS
Genes (13): ALDOA DIRAS2 FABP5 FLNA GAPDH H1-2 HNRNPH1 HNRNPL HNRNPU HPX HSP90AB1 HSPA8 HSPB1

Column: 12935_2022_2478_MOESM3_ESM.docx-0-Gene_4
Caption: were applied to LC–MS/MS analysis, and the output is shown in the Additional file **3**  Additional file 3: Table S1. The proteins selected by LC-MS/MS
Genes (13): C3 C4A C9 CFB DCD DSG1 DSP EEF1A2 EIF4B ERH HSPA5 TRIM71 TUFM

Column: 12935_2022_2478_MOESM3_ESM.docx-0-Gene_5
Caption: were applied to LC–MS/MS analysis, and the output is shown in the Additional file **3**  Additional file 3: Table S1. The proteins selected by LC-MS/MS
Genes (13): A1BG ACTB ACTBL2 AFM APOA4 ARL6IP6 C1QA CANX CFL1 CLU COL1A2 CP SLC25A5

Column: 12935_2022_2478_MOESM3_ESM.docx-0-Gene_6
Caption: were applied to LC–MS/MS analysis, and the output is shown in the Additional file **3**  Additional file 3: Table S1. The proteins selected by LC-MS/MS
Genes (13): RPL18 RPL18A RPL19 RPL26 RPL28 RPL3 RPL32 RPL34 RPL35 RPL4 RPL6 RPL7A RPL8

Column: 12935_2022_2478_MOESM3_ESM.docx-0-Gene_7
Caption: were applied to LC–MS/MS analysis, and the output is shown in the Additional file **3**  Additional file 3: Table S1. The proteins selected by LC-MS/MS
Genes (13): RPL10 RPL10A RPL11 RPL12 RPL13 RPL14 RPLP0 RPS23 RPS26 RPS27 RPS3A RPS4Y1 RPS9

Column: 12935_2022_2478_MOESM3_ESM.docx-0-Gene_8
Caption: were applied to LC–MS/MS analysis, and the output is shown in the Additional file **3**  Additional file 3: Table S1. The proteins selected by LC-MS/MS
Genes (6): RPS11 RPS13 RPS14 RPS18 RPS19 RPS2
